Paper: PMC12655527
Gene lists read by software from the paper's tables and supplementary files (Rummagene). Names were converted to human gene symbols, whatever the organism studied; row order is not kept.

Column: pharmaceuticals-18-01617.nxml-Table_2-Cytochrome
Genes (5): AMACR, CYP2C19, CYP2C9, CYP3A4, GNE
